Paper: PMC12626677
Source: Rummagene, which extracts columns of genes from supplementary tables. Genes are given as human symbols even where the study used another organism, and not in the table's order.

Column: kidney360-6-1880-s001.pdf-0-Unnamed_0
Genes (12): G6PD, GCLM, GSR, GSS, GSTA1, GSTA2, IDH1, KEAP1, NQO1, PRKCD, PRKCG, TXNRD1

Column: kidney360-6-1880-s001.pdf-1-CHAC2
Genes (12): GPX1, GSTA3, GSTM1, GSTM3, GSTM4, GSTO1, GSTZ1, MAFG, MAPK3, PARK7, PRDX1, TP53

Column: kidney360-6-1880-s001.pdf-2-HMOX1
Genes (16): CREBBP, CSNK2A1, CUL3, DPEP1, GLO1, GSTT2, GSTT2B, MAPK1, NFE2L2, PDPK1, PRKCB, PRKCZ, RAF1, RPS27A, SOD1, TXN

Column: kidney360-6-1880-s001.pdf-3-GGT5
Genes (13): CSNK2A2, CSNK2B, ETHE1, FYN, GPX2, GSK3B, GSTP1, GSTT1, MAP2K1, MAPK8, MMACHC, PIK3R1, PRKCI

Column: kidney360-6-1880-s001.pdf-4-GSTM5
Genes (11): AKT1, AKT2, BACH1, CHAC1, GLRX2, GSTA4, GSTK1, MAP2K4, PRKCQ, UBB, UGT1A1

Column: kidney360-6-1880-s001.pdf-5-NQO1
Genes (13): CSF1, CSF2, CSF3, G6PD, GCLM, GSR, GSS, GSTA1, GSTM3, GSTM4, HAGH, PRDX1, TXNRD1

Column: kidney360-6-1880-s001.pdf-6-CHAC1
Genes (16): AKT1, CREBBP, CSNK2A1, ETHE1, GSTA2, IL10, IL13, IL15, IL1A, IL2, KEAP1, PRKCA, PRKCG, PRKCI, SOD2, TXN

Column: kidney360-6-1880-s001.pdf-7-BACH1
Genes (14): AKT2, DPEP1, GPX1, GSK3B, GSTA3, GSTP1, GSTZ1, HPGDS, IFNB1, IL6, MAPK1, MAPK3, RPS27A, TGFB1

Column: kidney360-6-1880-s001.pdf-8-GPX2
Genes (14): CHAC2, CSNK2B, CUL3, GLO1, GSTM1, GSTO1, GSTT1, HMOX1, IL12B, MAP2K4, MAPK8, MMACHC, PARK7, UBB
